Paper: PMC8432736 (part 1 of 2)
Source: Rummagene, which extracts columns of genes from supplementary tables. Genes are given as human symbols even where the study used another organism, and not in the table's order.

Column: jvi.00685-21-s0001.xlsx-Individual_proteins-Human_plasma_membrane_and_secreted_proteins_screened_-_Individual_proteins
Genes (386): AVPR1B, AOC3, ADAMDEC1, APOA5, AVPR2, ARTN, ANXA7, ADGRL1, ATP1A1, ANXA5, ANXA1, ADIPOR2, ACKR4, ATRNL1, ALPI, ADAMTS3, ARSK, ADM, ANO9, BTN3A2, BTLA, BAIAP2L2, ADCYAP1, ADAM32, ANGPT4, ABCB1, ANO10, APH1B, ADD2, IL40, AMN, ANGPT1, BST1, AOAH, ALPP, ATP9A, ADTRP, BPIFB1, ADAM12, ANO2, ALCAM, ALG10B, ADAM7, AQP5, BEST1, ABCC10, ADAM11, ARHGAP17, ABCB5, APCDD1, ALK, BMPR1A, BCHE, BMP3, BDKRB1, ABCA4, ABCB11, ADRB2, ALG10, APOF, APLP2, BRICD5, ADAMTS10, APOC3, AMBP, AIF1L, AVPR1A, ABI3BP, ADAM29, BMP8A, ADGRE3, ABCG8, AVP, BTC, AADACL2, ALKAL2, ABO, ADPGK, ATP6AP2, ANKH, ATP7B, ADM2, ATP1B3, BACE2, ATP5F1A, AZGP1, BCAM, BGN, ADM5, APOA2, ABCE1, ADGRG7, APOC4, ATP11A, APOO, BPIFC, ATRN, BMP10, ADGRE1, ALOX12, AMHR2, BACE1, ADORA1, BPI, MTNAP1, AGER, ACVR1, ATP4B, ABCG1, ABHD6, ADGRA1, ANO6, ADGRF4, AXL, ADAM23, BTNL9, AQP7, BTNL8, APMAP, ANGPTL5, C1orf210, BPIFB2, ABCC3, ADAMTS5, BSND, AAMP, C16orf89, ACHE, ANG, AOC2, ABCC6, ASPN, ADAMTS13, ATP13A2, ANKS1B, ADAM10, ADGRE5, ADGRG3, BMP4, BRINP2, BMP15, ARHGEF1, ATP2C2, ADCY6, ANTXRL, APP, BMP2, AP2A2, ASIC3, ASIP, AQP10, ABHD2, ATP2B3, BGLAP, AGTR2, ACP4, ADAMTS1, ANGPTL4, AMELX, ATP1B2, ALPG, BEST3, BCAN, ASIC1, ALPL, ABHD15, ARSJ, ADAMTS6, BTN1A1, ABHD17A, ADCY5, ADA, AMIGO2, ADAM20, ATP4A, ASGR1, BMPR1B, BPIFB3, AGTRAP, ACKR1, AMBN, AQP9, AMELY, C19orf18, AMY2B, BMP5, BTN3A1, ACVR2A, ADGRG1, ARHGEF2, ATP1A4, ADRB3, APBB1, ART3, APLNR, ACKR3, ATP2B2, ANXA6, ADA2, ASIC4, ASIC5, ARSI, ASGR2, ABCB6, APOA4, APOD, ASTN1, ARMH4, ADAMTS16, ACP7, ABCG2, BTN3A3, AQP4, ABCC2, ANGPTL2, ADRA2C, ANGPTL3, ATP13A4, BMPER, ARC, ACE, B4GAT1, ADGRF5, ALKAL1, ABCC5, ATP6V0A2, BPIFB4, ADGRG5, ADAM15, ASIC2, BTNL3, ATP9B, APOL4, AMY2A, ADIPOQ, ATP1A3, POPDC1, ADRA1A, ARSF, ABCC8, ATP13A1, ATP6V0E1, AGRP, ANXA2, ABHD12, AGT, ADAM30, ADAMTS19, BAGE, ATP1B1, ADAMTS18, BAGE3, ADRA1D, ABCA8, ANXA9, ADGRF3, ATP11C, ABCA7, ADIPOR1, AKR1B10, ADGRE2, AMIGO3, ANTXR1, BMP1, AGTR1, BTD, APOL1, ASPRV1, ADCY9, ACVRL1, ANXA3, AAK1, ADCY3, ACP3, BMP6, AJAP1, ADAM21, ADAMTSL2, ADORA3, APOM, BMPR2, ADORA2B, ADAM22, APLP1, AOC1, AGR2, BSG, ADGRD1, ANGPT2, ABCA3, AFM, ADGRL4, ATP11B, BOC, A1BG, ABCC9, ADAM2, ANGPTL8, BAGE5, ADGRB1, ADGRB3, BST2, BTN2A2, BDNF, BPIFB6, BRS3, ABRA, APLN, C11orf87, ANO5, ANO1, ABCB4, AMH, B2M, AQP6, AHCY, APOC2, ABCA1, BLK, ADGRG2, ATRAID, ADRA2B, ANO4, BEST2, BEST4, APOA1, ATP10D, BAGE4, BTN2A1, ATP1A2, B4GALT1, ADAMTS4, ADAMTSL5, AHSG, APELA, ANGPTL6, APOC1, BPIFA3, ADRA2A, APCS, AQP8, ANXA13, ADGRA2, BTNL2, ADGRF1, ASAH2, ADAM18, ATP2B4, ADRA1B, ACVR1B, AMIGO1, BDKRB2, ABCC12, ADAMTS17, APOE, ADAM8, BPIFA2, ADAM9, ANGPTL7, ABCC1, ART5, ABCC4, AQP2, ART4, ABHD17B, ACVR1C, ADGRA3, APOH, ACVR2B, ADORA2A, ADRB1, ANPEP, AQP1, AKR1A1, BSPH1, BASP1, ADCYAP1R1, ANTXR2, BMP8B, AMTN, ACRBP, ACKR2, ABCA12, ANOS1, ACE2, BPIFA1

Column: jvi.00685-21-s0001.xlsx-Individual_proteins-Unnamed_1
Genes (392): CLDN6, CALHM1, CCL24, CD14, C1RL, CDH13, CCL3L1, CHRM3, CCR5, CD40, C1QTNF7, CANT1, CD47, CD160, CA12, CD6, CHRDL2, CDH15, CHRND, CHGA, CASR, CHRNA9, CDH9, CHRNA4, CLDN11, CALHM4, CLDN16, CHADL, CACNA2D1, CD34, CEACAM3, CD248, CHRNB1, CHID1, CD274, C6orf15, CCL11, CLCA1, CA14, CFAP95, CACNG2, CD40LG, CLCN4, CACNG3, CACHD1, CCL20, CD300LD, CLDN7, CLEC18A, CALU, CD209, CEACAM4, CD48, CD72, CLEC11A, CATSPER3, CD27, CLDN8, CD244, CEACAM5, CD33, CEACAM6, CLDN25, CD52, CLDN18, CD300H, CCN1, CCR9, CLEC2B, C1QTNF1, CLDN20, CETP, CALY, CD53, CACNG6, CLCNKB, CALR, CD28, CD79B, CALHM6, CACNB1, CLEC14A, CLEC18B, CCL16, CLDND1, CD93, CD8A, CD96, CATSPER2, CDH8, CLEC18C, CHRM2, CBLN1, CCR6, CCDC70, C1QL2, CCRL2, CKLF, C3AR1, CLEC2A, CHRNB3, CLEC12A, CLDN5, CCR10, CD86, CDH23, CLDN3, CGA, C1QB, CD300C, CCL4, CACNA2D4, CFH, CD302, CD22, CCL2, CFHR3, CATSPERD, CDH26, CLEC17A, CD69, CBLN2, CD81, C1QTNF9B, C5AR2, CDH6, CCR1, CILP, CLDN23, CES5A, CCL3, CACNG7, CD5L, CLCN3, C3, C4BPA, CD1E, UQCC4, CLDN2, CCR2, CLEC1A, CCR3, C1QTNF2, CBLN4, CGB2, CAMK1G, C1QTNF12, CCN2, CLEC10A, C1QC, CACNG5, CD3E, CEACAM21, CFC1B, CFB, CD8B, CACNA1S, CD79A, CCR7, CLCA4, CCBE1, CDH18, CCL26, C1QTNF4, CA4, CATSPERG, CHI3L2, CCL27, CD7, CLDN24, CEACAM20, CFD, CD83, CDH17, CD163L1, CDH1, CEND1, CLDN10, CCR8, C8A, CA9, CAMP, CD226, CCL13, CD247, CBLIF, CALCRL, CHIC2, CD163, CFHR5, CBLN3, CABP7, CD4, CDH12, CD44, CD82, CALCA, CCL22, CADM4, C1QTNF8, CFHR4, C7, C1QTNF5, CEACAM1, CLDN14, CCN3, CKAP4, CAPG, CAPN1, CD300LB, CDHR3, CCL23, CACNA2D2, CLEC3A, CHODL, CDIPT, CHRNA2, C1orf54, CD58, CHRNE, CCK, CADM2, CD320, CCL25, CD177, CCL17, C8B, CD1A, CHGB, CHRNA1, CALCB, C6orf89, CALN1, CLCF1, CCDC126, CLDN1, CGB7, CA6, CCR4, C4BPB, CDNF, CCL8, CAMK2G, CA11, C2, C1QA, CDH11, CFC1, CHRM1, CD8B2, CD80, CD164L2, CD70, CD46, CD200, CD1B, CLEC1B, CD164, CACNA2D3, CD1D, CDH16, CACNB3, CELA1, CD59, CLCA2, CELA2A, CD36, CD68, CD99, CLDN4, CD38, CDCP2, CAMK2A, CLC, CD101, CDON, CLCN2, CCL15, C9, CCL14, CDH4, C1QL1, CDH2, CDH7, CLDN15, CLDN22, CD3G, CLDN17, CCKAR, CD300A, CHIT1, CCL1, CD180, CHIA, CHRFAM7A, CCL18, CILP2, C1QTNF6, CFI, CLDN12, CADM3, CACNA1C, C8G, CD74, CCL5, CADM1, C5AR1, CCL21, CHAD, CHRNA3, CCL7, CHRNA5, CELA2B, CATSPERE, C1QTNF9, CD109, CHST9, CDSN, CD24, C1QBP, CIB1, CD200R1, CD5, CCDC134, CDH20, S1PR3, CD276, CARTPT, CA2, CAMK2D, CD207, CD300E, CDHR1, CALCR, CD19, CCNYL1, CD37, CDH22, CHRM5, CHRNA7, C1QL4, CD2, CD9, CDCP1, CD55, CHRM4, CEACAM7, CABP2, CD200R1L, CDHR4, CLDN9, CDHR2, CAPN10, CCL19, CD99L2, CAMK2N1, CLDN19, CHRNG, CCDC80, CHSY1, CCL28, CABP1, CD3D, CD151, CACNB4, CACNG1, CEACAM8, CD84, CD300LF, CHRNA6, C1QTNF3, CHRNB2, CCN6, CLDN34, CLEC12B, CER1, C6, CDH5, CHRNA10, CD300LG, CATSPER4, CCER2, CLEC2D, CCKBR, CD63, CHRNB4, CEACAM19, CDH19, CACNG4, CDH3, CAMLG, CATSPER1

Column: jvi.00685-21-s0001.xlsx-Individual_proteins-Unnamed_2
Genes (423): CXCL16, EPYC, DISP1, ESAM, CSPG5, DHRS13, EMC7, ENTPD8, CRISP2, ERBB4, CXCL9, CLEC4A, CPA4, DPT, EPB41L5, CXCL13, ENO2, EFNB3, DSC2, F10, DNASE1L3, CNTNAP3B, EFNA1, DUOXA2, DPEP2, EDN1, ERAS, CMTM7, COL17A1, CLEC4C, CYBA, COL21A1, ERBB3, CTNS, CNTN2, CST7, COL8A1, ERVH48-1, EPGN, CRTAC1, CLEC7A, CLEC4D, EFNA2, CNGA3, CMTM3, CXCR2, COLEC11, DEFB135, ECM2, CPA1, CXCL11, CYYR1, ERVW-1, EVA1C, EPHA7, CNTN4, ESM1, CMTM2, ENTPD1, EFNA4, CLEC6A, DKK1, CLPSL2, EPPIN, COMP, CXCL8, EMC10, CRHBP, DAPP1, EGFR, CXCL14, DEFB112, EPOR, CRH, DHRSX, CNGB1, DUSP15, DEFB126, CYBRD1, CXADR, DIRAS1, CLPSL1, ERFE, DRD5, CLPTM1L, CLPS, DPP10, DEFA6, COL9A2, DSG2, CNTNAP5, DEFB118, EREG, ENTPD2, CXCL10, CSN2, CSN3, CNTN6, CPA2, CNTNAP1, CST1, DEFB110, CLRN2, DEFA3, CLEC5A, CLIC4, CXorf66, CORT, DMP1, CYTL1, DLL4, CNNM2, DEFB116, DLL1, DEFB115, CNTN1, CRP, ELFN1, COL26A1, DHRS4L2, COL20A1, CSF3, DPP6, DHRS11, CPQ, CNNM1, CYSLTR2, CSF1R, EFNA3, DCD, EMILIN2, EMP2, CLEC3B, EPHA3, DMD, DEFB124, DEFB119, CXCL3, DEFA4, ESR1, DLG3, CTRB1, DKK3, CR2, DYNAP, ENOX2, EPHA6, DGKB, EVC, DEFB127, EPHA1, CXCL1, DCC, DIRAS2, COL25A1, CXCR3, CNR2, CTHRC1, CLSTN3, DLK2, EDN2, CLEC9A, DRD4, CNGB3, CTF1, CRLF2, ENG, COL19A1, DAGLA, ERMAP, DNASE1, CTLA4, CNGA1, CST9L, COLEC10, F11, EBI3, DKK4, DEFB136, CSTL1, DMKN, CPM, DRD3, CLSTN2, CLMP, CYBB, CNGA4, CPA6, DCSTAMP, CMTM4, CTSB, EMC1, DEFB123, EMP1, CREG1, ERVFRD-1, CNPY4, CPZ, DEFB131B, CRHR2, DUOXA1, CXCL12, CPLX3, DPEP1, DEFB114, EPHA10, DLL3, DEFA5, COL13A1, DHH, CYTH1, CPB2, EGFLAM, DEFB107B, CNTNAP3, CNR1, EPHA8, CSF1, CTNNB1, DEFB108B, CR1, CNST, CXCR4, DLG4, CST6, CSMD2, CXCR6, DCBLD1, CRTAP, CSH1, F11R, CNP, DUOX2, ENHO, EPHA2, DEFB121, CLEC4G, ECE1, CST3, ENDOU, DEFA1, DDR2, COL1A2, CNMD, CRELD2, DCBLD2, CNTNAP2, EDA2R, COLEC12, DKK2, DAND5, COL23A1, ENPP5, CLPTM1, CRB1, EDNRB, DSC1, ERBB2, DLK1, DGCR2, EPHB6, ENPP1, EGFL7, CXCL2, CXCL5, DRD1, CYB5D2, CST9, EPHB4, ENOX1, COL15A1, CYSLTR1, CLEC4E, CRISPLD2, COL1A1, COL6A1, CRB2, EDA, CLEC4F, EPO, EPHB3, CSF3R, CNTFR, CORIN, CPA5, EMB, DEFB131A, CNGA2, CPN1, COLQ, DCLK1, DUOX1, EFNB1, EDDM3A, EPHA4, CSHL1, CTNNA1, DNAJC16, CLIC1, COCH, EPB41L3, EFR3A, CXCR5, CRTAM, ENO1, F13B, EMILIN1, ENPP4, DEFB125, CRISPLD1, EMCN, CMA1, DKKL1, DEFB134, DAG1, ENPP6, CLSTN1, F12, COL6A2, DEFB1, EDDM3B, CST2, F13A1, EMID1, DES, CTRB2, CTSG, ENPP3, DSG3, DEFB129, CST5, DAGLB, DPP7, ECSCR, DHRS7C, CPD, DDR1, CSN1S1, CMKLR1, DEFB130A, DIO3, ENDOD1, CPN2, CUZD1, CXCR1, DEFB106B, DRD2, CREG2, CX3CL1, DNER, CLTRN, ECRG4, EPHX4, EDN3, CPXM1, DPP4, CT83, EVI2B, CMTM5, CSF2RA, EGFL6, CRIM1, CLEC4M, COMT, CSF2RB, ENAM, CST8, EVI2A, ENTPD3, EBAG9, ECM1, DEFB132, ENTPD6, F2, CMTM6, EFEMP2, EDNRA, EPCAM, EXTL2, DNAJB4, EDIL3, ELSPBP1, DHRS7B, DSG4, EGF, EPB41L2, DNASE1L2, CX3CR1, EGFL8, CXCL6, DIRAS3, EPHB1, EPDR1, DEFB128, CSF2, ENTPD5, CSPG4, CST11, CRLF3, CPE, CSNK2B, DRAXIN, ENPP7, CRELD1, CNDP1, ENPP2, DSG1, DEFB113, CUTA, CRB3, EPHB2, EFNA5, CNNM4, CXCL17, DLG2, EDAR, COL4A3, CST4, CRHR1, CR1L, EFNB2, COL10A1, EPHA5

Column: jvi.00685-21-s0001.xlsx-Individual_proteins-Unnamed_3
Genes (395): GABRA2, GPHRB, GFOD2, FAM174A, GFRA2, GNRHR, GGT5, GCG, FLRT2, FMO5, GDPD2, GPR153, GPER1, FGF10, GABRA3, GPR50, FSTL3, FSTL1, GRIN1, GRIK2, FPR1, GABRD, GREM2, FGF1, GPR55, FAM180A, GFRA3, GP5, GPR82, FXYD1, FCRL4, FCRL5, GPR37L1, FGF16, GPM6B, FXYD6, FZD2, GDPD1, GHRH, GGH, GPM6A, GPR21, FCER1A, GJB6, FIBIN, GPR35, GABRB1, GDF2, GH2, GJA1, GGTLC1, GPR142, GP6, FOLR2, GABRE, GPRC5D, FAIM2, FLOT1, GPC1, FCAR, GPHA2, F2, GPRC6A, FAP, GRID1, FAM187B, GHRHR, FAM24B, GPC6, GHRL, FZD9, GPR63, GPX6, GASK1A, FCGR3A, FJX1, GNB1, FITM2, GGT6, GDPD4, FBLN7, GLRA3, GPR20, FCGR2B, GML, GLT1D1, FGB, GPR61, FGA, GABRQ, GPR32, FURIN, FCN2, FZD5, GPRC5C, GABRA4, GDF15, FCN3, FCMR, GPLD1, FSHR, GPR84, GNPTG, GALR3, FGF22, GABBR1, FGFRL1, GLP2R, GPR52, CMKLR2, FZD7, GABRG2, GPA33, FADS2, G6PD, FLRT3, GPR3, FNDC5, FCAMR, GLRA1, GJA8, FGFBP3, GPR176, GPX3, GPR151, FLVCR2, FGL1, GPR85, GJC1, GJA3, GPR137, GALP, ZBED8L, FGF3, GPNMB, GALNT2, GNGT1, FFAR1, FGF7, GPR143, FXYD4, GIPR, GNG12, FLT3LG, GIP, FGF5, FAM24A, FGFR1, FCRLA, GPBAR1, GJC2, GPR62, FLT3, GRIK1, GPIHBP1, GPR158, F2R, GPX7, GPR132, ACKR5, GDF3, GJB3, GPR65, FBLN5, F2RL1, GPR33, GKN2, FZD1, GPR141, GHSR, GASK1B, GNA15, GPR135, FZD10, GLIPR1L2, GPR6, GJB7, GPR101, FPR3, GPC5, FMR1NB, GNA11, GRIA3, GABRG3, FGF21, FGF8, GLIPR1, FLT4, GPR152, FCRL6, GAL, FAM209B, GPR83, FGF18, FNDC10, FETUB, GJD4, GABRR2, FDCSP, F7, GFRA4, GPC4, GPR34, GPR149, GPR150, FGF19, GNG11, FAM3B, GGT1, GJA4, GJD2, GPR161, FGF17, FGFR3, FCGR3B, GPR162, GDF9, FNDC4, GLDN, FGF6, FAM174B, GLRA2, FGFBP2, GRID2, GP1BB, GRIK3, GPR146, GPHB5, GNLY, FCGR1A, FCGR2A, GPR31, GC, GLG1, FAM20A, GPR25, GCGR, FBLN1, GPR12, FCRL2, GPR119, GPR39, FAM171B, GPR37, FAM3D, GKN1, GJD3, GNB3, GALR2, FCRL1, GDF11, GABRA5, GPR75, GP2, FCRL3, FSHB, GPR156, GPR157, ARB2A, GJA5, GALR1, FGFR4, GPR15, GPR68, GCNT7, FUCA2, FAM234A, FAM20C, FCER1G, FGF9, GJA10, GPR139, GBP1, F3, GABRA1, GPR26, GNG5, GP9, GPR27, GFRA1, FCER2, GGTLC2, GRIA1, GPR88, GLB1L, GPR183, FCN1, FAM171A1, GABRA6, GJB2, GPR137B, FFAR2, GPR160, LOC102724197, GRIA2, GPR148, GATD1, GPR22, GNRH2, GPR4, FAM3A, F9, GABRR1, GP1BA, GNA13, GDF5, F8, FRZB, F2RL2, FPR2, GDPD5, F5, FOLR3, GAD2, GREM1, GLRB, GJC3, GABRR3, GDF1, GLB1L2, GALNT1, FZD6, GPR87, GLP1R, FLRT1, FLT1, FCGRT, FAS, GJB4, FAM209A, GRIK5, F2RL3, GPRC5A, GJB5, GH1, FGG, GNAS, GARS1, GGT7, FZD8, GPR42, FAM171A2, FGF4, FXYD2, GNB4, GPR137C, FCGR2C, FLNB, FXYD5, GINM1, GPR17, GJA9, GDNF, FZD4, GABRP, GABBR2, FGFBP1, FOLH1, GPX5, GPR171, GFOD1, FIBCD1, GRIA4, FLVCR1, GABRG1, GRIK4, GPR45, GABRB3, FFAR3, GPC3, GDPD3, FXYD3, FAM168B, GJB1, GABRB2, GDF10, GNRH1, GPR78, GAST, FGF23, GPR18, GPR108, FFAR4, GPI, GFRAL, FXYD7, GPRC5B, GPC2, GPR173, FOLR1, FGFR2, FGF20, FASLG, GDF6, FITM1

Column: jvi.00685-21-s0001.xlsx-Individual_proteins-Unnamed_4
Genes (427): HYAL1, HCN1, HRH1, KCND1, KCNAB2, IL17RB, GSG1L, HBEGF, KCNJ16, HHLA2, KCNQ2, INHBC, KCNJ11, ITGB5, IL12A, KCNN2, HTR2C, KCNK5, IL17B, HAMP, ITGA4, ITIH2, GRM6, IFITM3, IGFBP3, IL3RA, IFNA2, IL7, KCNA3, IGF2, HYAL4, IL23A, IL13, HTR1A, GRM7, INSRR, HVCN1, HTR1E, IL2RG, IL7R, IL13RA2, GRIN1, IL9, KCNG4, KCNE4, GRIN2B, HTR2A, HAS3, KCNJ9, ITGB1, IL10RB, IFNA10, HAS1, IL34, IL17C, ITGB2, IFNLR1, JAG2, IGFBPL1, IL17RD, IL32, IFNG, GRM2, IFI30, HTR4, GYPC, KCNJ12, HLA-E, IGSF9, HABP2, HSD11B1L, IL22RA2, KCNK9, INSL4, KCNMA1, ICAM1, ITGA8, KARS1, HAS2, IFNL3, IGSF3, IGFALS, IL5RA, IGFL3, IFNL4, HTR5A, HAPLN3, IL17D, HLA-DQB2, ITGB7, ISLR, IL12RB2, HTR1B, GRIN2A, ITGA2B, GRIN3A, IGFBP4, HAVCR2, KCNQ1, HTR7, HEPHL1, KCNJ5, GRIN2D, IGSF6, HAPLN2, IL6, JAG1, IFNA7, HS6ST1, IFNAR2, IL21, KCNJ10, ITPRIPL1, IL20RB, KCNK1, KCNJ2, JAM3, HTRA4, HRH3, IGLL5, IFNW1, IFITM5, HLA-DRB4, ILDR1, GYPB, KCNG3, KCNH3, IZUMO3, KCNN4, HMSD, KCNA10, IGSF8, IFNA6, KCNK7, HLA-DQA2, IL2, HTN1, IZUMO1, KCNG1, HAPLN4, IL18, HCST, KCNN3, IL1B, INSR, IL1R2, ITGA9, GYPE, IL5, IGFBP5, ITGAL, IL16, KCNK16, HCRTR1, ITGBL1, IGLON5, IGSF23, KCNK17, IL21R, IL17RA, KCNA2, KCNE1, ICAM5, HLA-G, KCNJ6, KCNK6, HLA-DPA1, IFNAR1, INSL5, KCND2, HGFAC, ITPRIPL2, ITGA10, HLA-A, GSN, HPN, IGFL4, IGSF1, IGSF9B, HYAL3, ITGA3, KCNH7, KCNK10, HMGB1, HSD17B11, HILPDA, IL10RA, KCNH5, ITGA5, HLA-DPB1, HCAR2, IL6R, KCNJ13, IFITM1, ITGAV, HCN4, IL31, IL36R, ITM2B, KCNK12, KCNIP1, HTN3, HIGD1C, KCNJ18, KCNA1, KCNH6, GRP, HCAR3, IL2RA, HJV, IFNA17, IL31RA, HLA-F, HSPB6, IGFL2, KCNJ15, IFNGR1, HTR1F, KCNB1, GRK7, IL4R, IGFL1, IL20RA, HLA-DOB, IL12B, ITLN1, IL10, IL11, HTR3C, IL36G, ITGAE, IL22RA1, HTR3D, IL33R, HTR6, IMPG1, IL38, GUCY2F, KCNH8, KAZALD1, HNRNPA2B1, IFNGR2, GUCA2A, IL1RN, GUCA2B, IGDCC3, KCNMB1, IFNA8, HFE, ISM2, KCNJ3, IL11RA, IL27, KCNA6, KCNH1, HPSE, IGFBP2, ICAM3, HEPACAM, IGFLR1, HTR2B, INPP5D, KCNN1, IL4, HOMER3, ITLN2, ITGA11, KCNMB2, IL23R, INSL3, IL26, IFNA21, ITGA6, KCNH2, KCNK4, KCNJ8, HTR3E, IL36A, HMMR, HCAR1, IGF1, HIGD1B, HCK, IL20, KCNJ1, GRN, IL19, HTR3B, IFNL1, KCNJ4, HPSE2, HOMER2, HMGB2, HLA-DRB1, ITGA7, KCNIP2, HSD17B13, ISLR2, KCNJ14, ITIH1, KCNE5, IFNA16, JAML, IAPP, IZUMO2, IL1R1, IL24, C19orf38, KCNE3, HAVCR1, HLA-C, ICOS, JAM2, IL22, HTR3A, IL18BP, JTB, ITGB6, IL17RC, IL33, HTR1D, ICOSLG, IBSP, GRM3, IFNA5, GZMA, ICAM4, IL15RA, HLA-DQA1, IL27RA, HHIP, GRIN2C, GRM1, HLA-DRB3, ITFG1, IGFBP6, IFNE, HRH2, INS, IFNB1, HLA-DRA, IL17RE, ITGA2, KCNA5, IL15, ITGB3, IL2RB, ITGB8, IL18R1, HAPLN1, IFNK, IL1RAP, HLA-DRB5, KCNIP3, ITM2A, IL36B, HEPH, IFITM2, KCNMB4, HRG, IGSF5, IER3, IFNL2, HOMER1, JCHAIN, IL13RA1, KCNE2, KCNA4, GUCY2C, IGDCC4, IL17A, IL36RN, IDE, KCNMB3, GRPR, KCNH4, HLA-DQB1, HPX, IHH, IFNA14, IGSF11, IGFBP1, ISG15, IFNA4, GZMK, HHLA1, IL17F, INHBB, HYAL2, IGFBP7, GRM4, IL1A, IL18RAP, HCRTR2, HP, HRH4, IGF1R, IL9R, HLA-B, GYPA, HTRA1, GRM8, IL25, GZMM, ICAM2, KCNK2, ITGAM, HLA-DOA, GRM5, KCNK13, ISM1, ITGAD, ITM2C, IZUMO4, IGIP, GSG1L2, IL1RAPL2, HSD17B7, INSL6, GUCY2D, IL12RB1, IFITM10, IL6ST, IL3, IL37, IGLL1, IYD

Column: jvi.00685-21-s0001.xlsx-Individual_proteins-Unnamed_5
Genes (408): LSAMP, MAL2, LTBR, LCN2, LRRN3, LRRN2, LPAR3, METRN, MAMDC4, MS4A7, KCNQ3, KIRREL3, LIPM, MEGF11, MPZ, KCNQ5, MFAP3, LRP6, SLC71A2, MAL, LEFTY1, MRGPRX2, LYZL4, MCEMP1, MFAP2, KIR3DL2, LRRTM3, LRRC25, LYSMD3, LRCH3, LHFPL5, MAG, KLRF1, MIP, MC1R, MPZL1, LGALS3BP, KLB, LAIR2, MARVELD2, LILRB1, MPIG6B, MLANA, SLC67A2, MGAT4A, LRRN4CL, KLK10, LAT, LRRC8A, LGI4, LYPD8, KLRC4, LIM2, KLK6, KLK15, MDK, LDLRAD2, MS4A4A, KLRC3, LAIR1, KLK11, MARVELD3, MMP12, KIRREL1, MRAP, MMP19, KLK8, LIPF, LECT2, MPEG1, LCAT, LY6G5B, MFAP3L, LMBRD2, LCP1, MARCO, LRRC15, MAGEE1, KCNS3, KDR, LINGO2, MMP9, LGALS1, MMP25, MALL, LRFN5, LRFN4, LAX1, LY6H, M6PR, MUC15, MELTF, LYZL6, LRRC8E, LCN8, MBL2, LY6G6F, MFSD8, MRGPRX3, KLRG1, MTNR1B, LAMC2, MC2R, LY9, KIAA2013, METRNL, KISS1, LRRC19, MMRN2, LIMS2, MAGT1, MMP16, LGALS3, LRRC8C, MEGF6, LRP3, MILR1, LIPN, MEP1A, KLK13, LPAR4, LILRA4, MAS1, KRTDAP, LRP5, KCNS2, LILRA3, KLK14, KIR2DS2, LRP10, LST1, KLRF2, LEFTY2, LBP, LY6G6C, LGR6, LYPD2, LYSMD4, MMRN1, LRRC4B, LPAR2, MMP28, LYZL1, LIPK, LYG2, LCN15, MCOLN2, LAG3, LRRC32, LMBRD1, MFAP4, MAMDC2, MARVELD1, LILRB5, LRRC26, KEL, LAPTM4B, MFAP5, LYZL2, LAMP5, KRAS, LUZP2, MFRP, LHFPL4, SLC60A2, MTNR1A, LHCGR, KIR2DL2, KCNT2, LRP11, KCNV1, MPZL2, LILRA5, METTL24, MIA, KLK9, MCAM, MSN, KIR3DS1, LOX, LTK, LAT2, LIF, LGI2, LEPR, KIR2DL3, MEGF9, LTB4R2, MCHR2, LEAP2, MS4A6A, SLC75A1, LAMP1, LMBR1, MMP13, LY86, MSTN, LRIG2, MGP, MMP3, LYPD5, LOXL4, LTB, LRP8, MS4A2, MAS1L, LRTM2, MARCKSL1, MADCAM1, LILRB3, LRRC4C, LCK, KLRG2, KLRK1, KCNV2, MMP10, LOXL2, MATN1, LRP1, LPAR5, LIPC, KIR2DS3, LRRC8D, C5orf15, MRGPRX4, MLN, LIFR, KERA, MRC2, LCN12, KLRB1, KIR2DS4, KIR2DL5A, KIR2DS5, LRRTM1, KIR3DL3, LCN9, MLNR, LRRC52, LYPD4, MOG, MUC1, LINGO3, LYPD6B, MC4R, MPL, MRAS, LILRA2, KLK4, KL, MCOLN3, MR1, KCNS1, LILRB4, MS4A1, LRTM1, LTB4R, LINGO1, MARCHF6, SOFU1, LRRTM2, LDLR, LIPI, MANF, MICA, KITLG, MMP24, MUC13, LILRA1, LTA, LSR, KLK3, LY6G6D, LHB, KIR2DL5B, LPAR6, MANSC1, LHFPL3, LPL, MSLN, MDGA1, MMP7, ELAPOR2, LAMC1, MS4A3, MEP1B, KISS1R, LY96, LDLRAD3, LRG1, LILRB2, MEGF10, LCN1, LRRC4, KIR2DL4, MC5R, LRP4, KLK12, LRIG1, LRP12, LINGO4, KCNT1, LGR4, LY6G5C, LRRN1, MST1R, MMP11, LIPG, MMEL1, LRRTM4, KIR3DL1, LALBA, MPZL3, KLRD1, LIME1, LAMP2, KNG1, LCT, LPAR1, LY6D, KIT, MSMB, MS4A5, MRGPRD, KLK5, LHFPL2, MFSD2A, LACRT, KIAA0319L, LRFN1, LRRC8B, MATN3, KCNQ4, MRGPRX1, MIF, KIR2DS1, LEP, MDGA2, LCTL, MME, KRT19, LYZ, MERTK, KLKB1, MC3R, MUC16, LYVE1, MS4A6E, KREMEN2, MSMP, MEPE, KCTD12, MICB, LY6E, MMP15, LMBR1L, LYPD1, MTUS1, MMP2, L1CAM, KIR2DL1, MAN2B2, KREMEN1, MMP14, MATN4, LRRN4, MS4A10, LY6K, KLRC1, MMP20, LIPH, MS4A12, ELAPOR1, LRFN3, LNPEP, MRGPRE, LAYN, LYPD6, KLK7, LGALS9, LGI3, MS4A8, LYNX1, LYG1, LCN6, MMP21, MET, LAMA4, MMP8, MMP26, LTF, MRGPRF, LAMC3, KIAA0319, LILRA6, KLRC2, MCOLN1, LYPD3, KIRREL2, LGR5, MCHR1, LRFN2, LSP1, MSR1, MFGE8, MMP17, MRGPRG, LRRC37B
